Source: Rummagene, which extracts columns of genes from supplementary tables. Genes are given as human symbols even where the study used another organism, and not in the table's order.

Genes (10): DKC1, NUCLEOLIN, PABPC4, RABGGTB, RACK1, RPL13A, RPL23A, RPL27A, RPS2, RPS3A
Column: pone.0129190.s004.pdf-0-Precursor
Caption: 1, a precursor of a family of C/D box snoRNAs (Table 1, Fig 2A, **S1**)  snoRNAs repressed by p53 in H1299 cells.As wild-type p53 was induced in H1299 cells, Affymetrix gene expression profiling identified a list of snoRNAs that were repressed. These snoRNAs are listed with their host genes.(PDF)  Click here for additional data file

Genes (797): ABCA1, ABCA12, ABHD4, ABTB2, ACAD11, ACBD4, ACD, ACTA2, ADA, ADAM23, ADCY3, ADISSP, AGRN, AK1, AMZ2, ANKRA2, ANKRD29, ANKRD6, ANLN, ANP32E, ANXA3, ANXA4, AP3M2, APAF1, APOBEC3C, APOBEC3F, APOBEC3G, APOBEC3H, APOD, ARC, AREG, ARFGAP3, ARHGAP11A, ARHGAP11B, ARHGAP19, ARHGEF26, ARHGEF3, ARHGEF39, ARL13B, ARL6IP6, ARL8A, ASCC3, ASF1B, ASPM, ASRGL1, ASTE1, ASTN2, ATAD2, ATAD5, ATOSA, AUNIP, AURKA, AURKB, BACE1, BARD1, BAX, BBC3, BBS1, BBS12, BBS4, BBS9, BCAS3, BCL6, BCLAF3, BDH1, BDNF, BICC1, BLM, BLOC1S2, BMAL2, BORA, BORCS7, BRCA1, BRCA2, BRI3BP, BRIP1, BTBD10, BTG2, BUB1, BUB1B, BUD13, C18orf54, C2orf66, C5orf34, CABYR, CACNG6, CALCOCO1, CALML4, CAPN1, CASP2, CASP8AP2, CCDC138, CCDC77, CCDC92, CCL28, CCNA2, CCNB1, CCNE2, CCNF, CCS, CDC20, CDC25A, CDC25B, CDC6, CDC7, CDCA2, CDCA3, CDCA4, CDCA5, CDCA7, CDCA7L, CDCA8, CDH3, CDIP1, CDK2, CDKL1, CDKN1A, CDKN3, CDT1, CEL, CENPA, CENPF, CENPH, CENPI, CENPK, CENPL, CENPM, CENPN, CENPQ, CENPU, CEP135, CEP15, CEP152, CEP295, CEP55, CEP57L1, CEP85, CEP85L, CFHR3, CGAS, CGRRF1, CHAC2, CHAF1A, CHD7, CHEK1, CHRNA5, CIP2A, CLCA2, CLIP3, CLSPN, CMBL, CNKSR3, COBLL1, COQ8A, CPAP, CPEB2, CPEB4, CRACR2A, CREBRF, CROT, CSMD3, CSNK1G1, CTNNAL1, CTSO, CWF19L1, CXXC4, CYFIP2, CYGB, CYLD, CYP4F2, CYP4F3, DBF4, DCK, DCLRE1B, DCP1B, DDB2, DDIAS, DDIT4, DDR1, DDX11, DEPDC1, DEPDC1B, DGKA, DHRS7, DIS3L, DIXDC1, DKKL1, DLX1, DMC1, DNA2, DNAI3, DNAJB5, DNAJC9, DNMT1, DNMT3B, DOC2A, DOCK10, DONSON, DOP1A, DQX1, DRAXIN, DRP2, DSN1, DTL, DUT, DYRK1B, E2F1, E2F2, E2F8, EBP, ECT2, EDA2R, EDIL3, EDNRA, EFNA3, EFNB1, EID2B, ELAPOR1, ELAPOR2, ELFN1, ELL3, EME1, EML2, ERAP2, ERCC6L, ERO1B, ESCO2, ESPL1, EXO1, EXOSC8, EXOSC9, F11R, FAAP24, FADS3, FAM111B, FAM149B1, FAM227B, FAM43A, FANCA, FANCB, FANCC, FANCG, FANCL, FAS, FBXL2, FBXO22, FBXO25, FBXO32, FBXO43, FBXO5, FBXW7, FCGRT, FDXR, FEN1, FEZ1, FIG4, FIGN, FIGNL1, FKBP5, FN3KRP, FOXA1, FOXM1, FOXRED2, FRMD5, GAD1, GADD45A, GAL3ST4, GAMT, GBE1, GDF15, GDF9, GEMIN4, GGA2, GGH, GGT1, GINS1, GINS2, GINS3, GINS4, GJC1, GLTP, GMNN, GOLGB1, GPR137C, GPR19, GPR63, GPRC5B, GPSM2, GRHL3, GTSE1, GUCY1B1, H1-2, H1-5, H2AC12, H2AC13, H2AC14, H2AC15, H2AC16, H2AC17, H2AC18, H2AC20, H2AC21, H2AC25, H2AC4, H2AC8, H2AX, H2AZ1, H2BC13, H2BC14, H2BC15, H2BC17, H2BC9, H3C10, H3C12, H3C15, H3C2, H3C4, H3C8, H4C1, H4C11, H4C12, H4C13, H4C2, H4C5, HASPIN, HBP1, HELLS, HHAT, HIRIP3, HJURP, HK2, HMGCL, HOXC13, HROB, HSD17B6, HSD17B7, HSDL2, HSPA4L, HYLS1, ICMT, ID2, IER3, IKZF3, IL10RB, INCENP, INKA2, INPP1, INPP5D, IQGAP2, ISCU, ITFG1, ITGA3, ITSN2, JADE1, JAM2, JUP, KCND1, KCNH8, KCTD1, KIF11, KIF14, KIF15, KIF18A, KIF20A, KIF22, KIF23, KIF2C, KIF4A, KIF4B, KIFC1, KITLG, KLF11, KLHDC1, KLHL24, KNL1, KNSTRN, KNTC1, KSR1, KYNU, LACC1, LAMC1, LAPTM5, LCAT, LCE1B, LEF1, LETM2, LIF, LIN9, LMNA, LMNB1, LPXN, LRP1, LRP10, LRRCC1, LYAR, MACIR, MAD2L1, MAGED2, MAMDC4, MAN2B1, MAP3K12, MAP3K20, MAPRE3, MARK4, MASTL, MBD5, MBOAT1, MCC, MCM10, MCM2, MCM3, MCM4, MCM5, MCM6, MCM7, MCM8, MDC1, MDM2, MELK, METTL8, MGRN1, MIMS2, MIS18A, MIS18BP1, MKI67, MKNK2, MMD, MMP14, MMS22L, MND1, MNS1, MON2, MORC4, MOSPD1, MR1, MRTO4, MSH2, MSH5, MSH6, MTBP, MTFR2, MXD1, MXD4, MYB, MYBL1, MYBL2, MYO19, MYO1B, MYO5A, MYO6, NADSYN1, NASP, NCAPD3, NCAPG2, NCAPH, NCAPH2, NDC80, NECTIN4, NEIL3, NEK2, NET1, NETO2, NEU1, NEURL2, NFATC4, NIF3L1, NINJ1, NMNAT2, NOTCH1, NR0B1, NRF1, NRM, NSD2, NTPCR, NUF2, NUP107, NUP35, NUP50, NUP85, NUSAP1, ODAD2, OIP5, OR10A6, ORC1, ORC6, OSGEP, P4HA2, PAGR1, PANK1, PARP2, PARPBP, PASK, PBXIP1, PCBP4, PCLAF, PCLO, PDCD4, PDE3B, PDE6C, PDE7B, PDK1, PER3, PGAP1, PGBD1, PGPEP1, PHF19, PHGDH, PHLDA3, PHLDB3, PHPT1, PIDD1, PIGW, PIMREG, PKMYT1, PLA2G6, PLA2G7, PLCD3, PLEKHF1, PLEKHM1, PLK1, PLK3, PLK4, PLTP, PLXNB1, PLXNB2, PLXNB3, PNRC1, POGLUT3, POLA1, POLA2, POLD1, POLD3, POLD4, POLE, POLE2, POLE3, POLH, POLL, POLQ, POLR3G, POLR3K, POP7, PPIH, PPM1D, PRC1, PRIM1, PRIM2, PRKAB1, PRKAB2, PRKAR2B, PRKCD, PRKCZ, PRKX, PROCR, PSMC3IP, PSMG1, PSRC1, PSTPIP2, PTP4A1, PTPN22, RAB40B, RAB6B, RABGGTA, RACGAP1, RAD18, RAD51, RAD51AP1, RAD54B, RAD54L, RAD9A, RALGDS, RANBP1, RASL11A, RASL11B, RBBP8, RBM43, RECQL4, REEP2, REEP4, RETSAT, RFC2, RFC3, RFC4, RFC5, RFESD, RFNG, RFWD3, RHBDF2, RIBC2, RIC1, RMI1, RNASEH2A, RNF135, RNF19B, RPA2, RPP25, RPS27L, RPS6KA1, RRM2, RRM2B, RSPH3, RTL5, RUNDC3A, SACK1H, SASS6, SAT1, SAT2, SAXO6, SCLT1, SCML2, SCN3B, SDC1, SDF2L1, SECTM1, SERINC5, SERPINE1, SERTAD1, SERTAD4, SESN1, SESN2, SESTD1, SFR1, SGO1, SGO2, SHCBP1, SHMT1, SIDT2, SKAP2, SKP2, SLC12A4, SLC16A10, SLC19A3, SLC1A3, SLC25A10, SLC25A19, SLC25A20, SLC25A21, SLC25A45, SLC30A1, SLC35D1, SLC43A2, SLC44A3, SLC60A1, SLC6A15, SLC7A1, SLC7A2, SLF1, SMC1A, SMC2, SMIM14, SMOX, SOX5, SP4, SPACA9, SPAG5, SPATA20, SPATA25, SPC24, SPC25, SPIN4, SPINK5, SRA1, SRPX2, STAMBPL1, STARD4, STAT2, STIL, STRIP2, STX6, SUGCT, SULF1, SUSD6, SUV39H1, SUV39H2, TACC3, TAF1A, TAF5, TAFA2, TAP1, TBC1D2, TBX20, TCEA3, TCF19, TCP11L2, TEAD4, TEX15, TEX30, TEX9, TFAP4, TFR2, TGFB2, THAP10, TICRR, TIGAR, TIMELESS, TIPIN, TK1, TLCD3A, TLR3, TM7SF2, TM7SF3, TMEM117, TMEM129, TMEM131, TMEM201, TMEM63B, TMEM68, TMEM74, TMPO, TNFRSF10A, TNFRSF10B, TNFRSF10D, TNFRSF14, TOB1, TOE1, TOM1L2, TONSL, TOPBP1, TP53I3, TP53INP1, TPX2, TRAF4, TRAIP, TRIAP1, TRIM22, TRIM5, TRIM51, TRIP13, TROAP, TSHZ1, TSLIG3C, TTF2, TTK, TTLL1, TUBD1, TUBGCP3, TUBGCP4, TYRO3, UBASH3B, UBE2C, UBE2S, UBE2T, UBL4A, UGT8, UHRF1, UNC13B, UNG, USP1, USP37, VPS13C, VPS13D, VWCE, WBP1, WDHD1, WDR4, WDR62, WDR76, WEE1, XCL1, XKR4, XPC, XRCC3, XYLB, YPEL2, YPEL3, ZBTB14, ZC3H6, ZDBF2, ZDHHC1, ZER1, ZFP30, ZFTRAF1, ZFYVE1, ZGRF1, ZMAT3, ZNF219, ZNF367, ZNF385A, ZNF425, ZNF468, ZNF473, ZNF519, ZNF530, ZNF551, ZNF561, ZNF564, ZNF596, ZNF654, ZNF66, ZNF684, ZNF695, ZNF749, ZNF79, ZNF92, ZPBP2, ZWILCH, ZWINT
Column: pone.0129190.s007.xlsx-Sheet1-Unnamed_0
Caption: of endogenous wild-type p53 through Nutlin-3a treatment of the WE-68 cell line (Fig 1A, **S4 Table**)  Significant genes in the microarray.All genes significantly regulated in both H1299 and WE-68 cell lines upon p53 activation are listed with fold change and p values. “Fold change” refers to the ratio of expression in induced (H1299 treated with PonA and WE-68 treated with Nutlin) versus uninduced cells. Statistical criteria for microarray: fold change > 1.085 or <0.915, p<0.05.(XLSX)  Click here for additional data file

Paper: PMC4465335
